Gene lists read by software from the paper's tables and supplementary files (Rummagene). Names were converted to human gene symbols, whatever the organism studied; row order is not kept.

Genes (19): CSF1R, ABL2, EPHA7, EPHA6, BLK, BMX, EGFR, EPHA5, ABL1, AXL, BTK, EPHA3, DDR2, ALK, DDR1, CSK, EPHA4, EPHA2, EPHA1
Column: fphar-16-1560559.nxml-TABLE_3-Target; DataSheet1.docx-1-Target

Genes (19): FGFR2, FGFR3, EPHA8, FLT3, EPHB2, FGFR4, FRK, EPHB4, FES, FYN, ERBB4, ERBB2, EPHB3, FLT4, EPHB1, FGR, FGFR1, FER, FLT1
Column: fphar-16-1560559.nxml-TABLE_3-Target_1; DataSheet1.docx-1-Target_1

Genes (19): MET, NTRK2, JAK2, NTRK1, ITK, LCK, HCK, MUSK, INSR, MST1R, INSRR, IGF1R, LTK, MERTK, JAK3, KDR, LYN, JAK1, KIT
Column: fphar-16-1560559.nxml-TABLE_3-Target_2; DataSheet1.docx-1-Target_2

Genes (19): SYK, SRC, TXK, TYK2, RET, NTRK3, TNK2, ZAP70, PTK2, PDGFRB, YES1, TEK, PDGFRA, ROS1, PTK2B, SRMS, TYRO3, TEC, PTK6
Column: fphar-16-1560559.nxml-TABLE_3-Target_3; DataSheet1.docx-1-Target_3

Genes (5): STAT2, BRDT, BRD2, BRD3, STAT1
Column: fphar-16-1560559.nxml-TABLE_4-Targets; DataSheet1.docx-0-Targets

Paper: PMC11897524
